Gene lists read by software from the paper's tables and supplementary files (Rummagene). Names were converted to human gene symbols, whatever the organism studied; row order is not kept.

Genes (1961): AAAS AAK1 AAR2 AARS1 AASDH AATF ABCA7 ABCB10 ABCF1 ABCF2 ABHD17B ABHD2 ABHD4 ABL1 ABLIM3 ACACA ACADVL ACAP2 ACBD5 ACLY ACOX1 ACSL4 ACTBL2 ACTN1 ACTN4 ACTR10 ACTR1A ACTR6 ADAM10 ADAT1 ADD1 ADGRG7 ADIPOR1 ADK ADNP ADSL AFAP1 AGFG2 AGL AGO1 AGO2 AGO3 AGPAT4 AGRN AGTPBP1 AHCTF1 AHDC1 AHI1 AHNAK AHSA1 AKAP11 AKAP12 AKAP13 AKAP17A AKAP9 AKIRIN2 AKR1A1 ALAS1 ALDOA ALG2 ALG9 ALKBH3 ALKBH5 ALPK2 AMBRA1 AMOTL2 AMPD2 AMZ2 ANAPC1 ANAPC4 ANGPTL2 ANKFY1 ANKHD1 ANKIB1 ANKLE2 ANKRD13A ANKRD17 ANKRD40 ANLN ANP32B ANXA1 ANXA11 ANXA4 AP1S1 AP2B1 AP3D1 AP5B1 AP5Z1 APBA2 APEX1 APH1A API5 APOBEC3B APOL1 APOL2 APP APPBP2 AQR ARB2A ARCN1 ARFGAP1 ARFGAP3 ARHGAP12 ARHGAP29 ARHGAP35 ARHGEF18 ARHGEF26 ARID2 ARID5B ARL16 ARL2BP ARL4C ARMCX2 ARMCX4 ARNT2 ARRDC3 ARRDC4 ARSL AS3MT ASB6 ASCC3 ASNS ASXL2 ATAD1 ATAD5 ATF4 ATF6B ATF7IP ATG101 ATL3 ATM ATP13A3 ATP1A1 ATP1B3 ATP2B4 ATP5F1A ATP5MC3 ATP5MK ATP6AP1 ATP6V0B ATP6V0D1 ATP6V1A ATP6V1C1 ATP6V1E1 ATP6V1H ATR ATRIP ATRN ATRX ATXN10 ATXN2L AUP1 AURKB AXIN1 AXL AZIN1 B2M B3GNT2 BAG6 BAZ1B BAZ2A BBS2 BCAP31 BCAR3 BCKDHA BCLAF1 BCLAF3 BCR BHLHE41 BICRAL BIRC6 BLTP3B BLZF1 BMPR1A BMS1 BNC2 BORCS7 BPTF BRCA2 BRD2 BRD8 BRF1 BRINP1 BRIX1 BRK1 BRWD1 BTAF1 BTBD9 BTD BTF3 BUB1 BZW1 BZW2 C11orf71 C15orf61 C1orf198 C1orf216 C1orf50 C3orf38 CA9 CABIN1 CAD CADM1 CADPS CALD1 CALU CAND1 CANX CAP1 CAP2 CAPN7 CAPRIN1 CAPZB CASP2 CASP8AP2 CAV1 CAVIN1 CBY1 CCAR1 CCAR2 CCDC127 CCDC137 CCDC14 CCDC186 CCDC191 CCDC25 CCDC66 CCDC80 CCDC88A CCDC93 CCHCR1 CCNB1 CCNB2 CCND3 CCNE2 CCNI CCNL2 CCNT1 CCPG1 CCT2 CCT5 CCT6A CCT8 CD109 CD44 CDC14A CDC27 CDC40 CDC42BPA CDC42BPB CDC50A CDC6 CDC73 CDCA4 CDK1 CDK12 CDK14 CDK5RAP2 CDK5RAP3 CDKAL1 CDKN1C CDKN2A CDR2 CDSN CDYL CEBPD CEBPZ CELF5 CELSR2 CEMIP CENPE CENPF CENPK CEP170 CEP250 CEP41 CEP55 CEP57 CEP85 CEP97 CERCAM CETN2 CETN3 CFAP298 CFL1 CGNL1 CHCHD6 CHD1L CHD4 CHD8 CHID1 CHMP4B CHMP5 CHMP7 CHORDC1 CHPT1 CHST15 CHUK CIRBP CITED2 CIZ1 CKAP4 CKB CKS2 CLASP2 CLIC4 CLINT1 CLK3 CLPTM1 CLSPN CLTA CLTC CNDP2 CNN1 CNN3 CNOT1 COG3 COG4 COG5 COG6 COL12A1 COL14A1 COL18A1 COL1A1 COL1A2 COL6A1 COL6A2 COL6A3 COMMD7 COPA COPG1 COPG2 COPS2 COPS3 COPS6 COPS7A CORO1B CORO1C CORO7 COX15 COX5A COX7A2L COX7C CPLANE1 CPNE1 CPSF2 CPSF3 CPT1A CPT1C CREB3L1 CREB3L2 CREBBP CRNKL1 CROT CRYL1 CSDE1 CSE1L CSNK1A1 CSNK1D CSPG4 CSTF1 CSTF3 CTBP2 CTNNA1 CTNNAL1 CTNNB1 CTNND1 CTNND2 CTR9 CUL1 CUL2 CUL3 CUL4B CUL7 CUX1 CWC22 CYB5R1 CYFIP1 DAB2 DACT1 DAZAP1 DAZAP2 DBF4 DBNDD2 DBNL DCAF1 DCBLD2 DCK DCLK1 DCLK2 DCLRE1C DCPH1 DCPS DCTN1 DCTN2 DCTN3 DDB1 DDIT3 DDIT4 DDOST DDX18 DDX21 DDX24 DDX3X DDX5 DDX52 DDX59 DEDD DEGS1 DENND11 DENND1B DENND4C DENND6A DESI1 DEXI DHCR24 DHDDS DHFR2 DHX15 DHX16 DHX29 DHX36 DHX37 DHX57 DHX8 DHX9 DIAPH1 DIPK1A DIS3 DKC1 DMXL1 DMXL2 DNAAF5 DNAJA1 DNAJB12 DNAJB4 DNAJB6 DNAJC11 DNAJC17 DNAJC18 DNAJC7 DNM1L DNM2 DNMT1 DNTTIP2 DOCK1 DOCK10 DOCK11 DOCK4 DOCK7 DOT1L DPH5 DPY19L1 DPY19L4 DPYD DPYSL2 DRG1 DRG2 DROSHA DSEL DST DTWD1 DTX3L DUSP14 DUSP5 DUSP6 DYNC1H1 DYNC1LI2 DYNC2H1 DYNLRB1 DYSF DZIP1 E2F3 E2F7 EBNA1BP2 ECHDC1 ECHS1 ECPAS EDC3 EDF1 EEA1 EEF2 EFHC1 EHD1 EHD2 EID1 EIF2A EIF2B4 EIF3A EIF3B EIF3E EIF3F EIF3H EIF3I EIF3J EIF3L EIF3M EIF4A1 EIF4B EIF4G1 EIF4G3 EIPR1 ELAVL1 ELL ELOVL5 ELOVL6 ELP1 ELP2 ELP4 ELP5 EMC1 EMC2 ENAH ENC1 ENO1 ENPP1 ENTREP3 EPC1 EPG5 EPHA4 EPHB3 EPHX1 EPRS1 EPS15L1 EPS8 ERBIN ERC1 ERCC2 ERCC6L ERGIC1 ERGIC3 ERH ERI3 ESD ESS2 ESYT2 ETFA ETS1 ETV5 EVI2A EVI5L EWSR1 EXOC1 EXOC3 EXOC4 EXOSC8 EXT2 EXTL3 EZR FADS1 FAF1 FAM114A1 FAM120B FAM135A FAM171B FAM20C FAM216A FAM219B FAM32A FAM3C FAM50A FANCC FANCI FASN FASTKD2 FASTKD4 FAT1 FAT3 FAU FBL FBN3 FBXL14 FBXL17 FBXL5 FBXO10 FBXO11 FBXO21 FBXO22 FBXO25 FBXO28 FBXO3 FBXO32 FBXO33 FBXO7 FDPS FEN1 FERMT2 FHIP2B FHOD1 FILIP1L FIRRM FIS1 FKBP3 FKBP8 FKBP9 FLII FLNA FLNB FLNC FLOT1 FMN2 FMNL2 FMO4 FN1 FNBP1 FNBP1L FNDC3B FOCAD FOXJ2 FOXJ3 FOXK2 FOXM1 FOXO1 FOXP1 FOXP4 FRMD4A FRYL FTSJ1 FTSJ3 FUBP3 FUS FYN FYTTD1 FZD1 FZR1 G3BP2 GABARAP GANAB GAS7 GATB GBA1 GBE1 GBF1 GBP2 GCC1 GCC2 GCLM GCNT1 GDAP2 GDI2 GEMIN4 GEMIN6 GEMIN7 GFPT1 GFPT2 GGNBP2 GGT7 GID8 GIGYF1 GIGYF2 GIPC1 GIT2 GJA1 GLE1 GLIPR2 GLTP GLYR1 GM2A GMEB1 GMNN GMPR2 GNAS GNB1 GNB2 GNB5 GNPAT GNPNAT1 GOLGA3 GOLGA4 GOLGA5 GOPC GOSR1 GOSR2 GPC6 GPR107 GPRASP2 GPS1 GPX3 GPX8 GRB2 GRIK2 GRK1 GSN GSPT2 GSS GSTA4 GSTK1 GSTM2 GSTM3 GTF2F2 GTF2I GTF3C1 GTF3C2 GTF3C3 GTPBP3 HACE1 HBP1 HDAC1 HDAC3 HDAC5 HDGFL2 HDLBP HEATR5A HEATR5B HECTD3 HELZ2 HERC1 HERC2 HERPUD1 HES1 HEXA HEXB HGS HIF1A HIP1 HIPK1 HIRA HIVEP2 HK1 HLA-A HLA-B HLA-C HLA-G HLTF HMCN1 HMGCR HMGCS1 HMGXB3 HMMR HNRNPA2B1 HNRNPDL HNRNPF HNRNPR HNRNPU HNRNPUL1 HNRNPUL2 HOOK3 HSD17B14 HSD17B4 HSF1 HSF2 HSF2BP HSP90AB1 HSP90B1 HSPA14 HSPA4 HSPA8 HSPA9 HSPG2 HSPH1 HTT HUWE1 HYCC1 HYOU1 IARS2 ICE1 ID1 ID2 ID3 IDI1 IER5L IFIT5 IFRD1 IFT122 IFT172 IFT27 IFT38 IFT43 IGF2R IGFBP2 IKBIP IKBKB IKBKG IL13RA1 IL32 IL6ST ILF2 ILF3 IMMT IMPDH2 INF2 ING3 ING4 INTS1 INTS11 INTS13 INTS3 INTS4 INTS8 INVS IPO11 IPO4 IPO8 IQGAP1 IQGAP3 IREB2 ITFG1 ITGA11 ITGA3 ITGA4 ITGA5 ITGA7 ITGAV ITGB1 ITGB4 ITPA ITPR3 IWS1 JAG1 JAK1 JARID2 JAZF1 JMJD1C JUN JUNB JUP KANK1 KANK2 KANSL1 KANSL3 KAT8 KATNA1 KCNH1 KCNK9 KDM1A KDM4A KDM4B KDM5B KHDRBS1 KHSRP KIAA0586 KIAA1217 KIF13A KIF20A KIF24 KIF26B KIF5B KIFAP3 KIFBP KITLG KLC4 KLF10 KLHDC3 KLHL15 KLHL22 KMT2C KMT5A KNL1 KPNA1 KPNA4 KRABD4 KRAS KRTCAP2 KTN1 LAMA4 LAMA5 LAMB1 LAMB2 LAP3 LARP1 LARP4 LARS1 LCLAT1 LCMT2 LDHA LEMD2 LENG8 LEO1 LGALS3 LIG1 LIMA1 LIMCH1 LIMK1 LIN37 LIX1L LLGL1 LMCD1 LMNA LMNB1 LMNB2 LMOD1 LNPEP LONP2 LOX LOXL3 LPCAT1 LPCAT4 LPIN1 LRCH3 LRIG3 LRP1 LRP4 LRPAP1 LRRC37B LRRC41 LRRFIP1 LRRN1 LSM2 LSM8 LTBP1 LUC7L2 LZTS3 MACF1 MAD1L1 MAD2L1 MAD2L2 MADD MAEA MAGED1 MAGED2 MAGED4 MALT1 MAML1 MANBA MAP10 MAP1A MAP1B MAP2K5 MAP3K4 MAP3K6 MAP3K7 MAP3K7CL MAP4 MAP4K2 MAP9 MAPK6 MAPK8IP1 MAPKAP1 MAST2 MAST4 MAVS MAZ MBIP MCM3 MCM3AP MCM4 MCM5 MCM6 MCMBP MDGA1 MDN1 MED10 MED12 MED14 MED24 MEF2D MEGF8 MEPCE MEST METAP1 METAP2 MFAP1 MFF MFGE8 MFN1 MFSD8 MGA MIA3 MIB2 MICAL3 MICB MID1 MIF MKLN1 MLF1 MLLT10 MLX MOCS3 MON2 MORC2 MORC3 MORF4L1 MOV10 MPDZ MPHOSPH6 MPP2 MRC2 MRGBP MRPL16 MRPL2 MRPL23 MRPL32 MRPL55 MRTO4 MSH2 MSH6 MSN MT-CO2 MTA2 MTCL3 MTERF1 MTERF4 MTMR14 MTMR2 MTMR3 MTNR1A MTOR MTPAP MTREX MTURN MTX1 MUTYH MVB12A MYH10 MYH15 MYH9 MYL6 MYLK MYO10 MYO18A MYO1E MYO1G MYO9B N4BP2L2 NAA10 NAA20 NAA30 NAA50 NACA NADSYN1 NAGLU NAMPT NARS1 NASP NAV1 NBR1 NCAPD2 NCAPD3 NCBP1 NCDN NCOR1 NCOR2 NCS1 NDC1 NDC80 NDEL1 NDRG1 NDRG4 NDUFA8 NDUFS5 NDUFS8 NEK6 NEK7 NELFCD NENF NEU1 NF1 NFAT5 NFE2L1 NFE2L2 NFKB1 NFKB2 NFRKB NFYA NFYB NFYC NGRN NHERF1 NHERF2 NIBAN1 NID1 NID2 NIPBL NIT1 NLK NLN NME7 NMI NMRK1 NOC2L NOC3L NOC4L NOL10 NONO NOP53 NOP56 NOP58 NOVA2 NPL NPM1 NPTN NR2F6 NRDC NRIP1 NRN1 NRP1 NRP2 NSD3 NSMAF NSUN2 NUAK1 NUBP2 NUCLEOLIN NUDC NUDT14 NUDT21 NUDT22 NUDT5 NUMA1 NUP107 NUP155 NUP160 NUP188 NUP205 NUP210 NUP214 NUP37 NUP54 NUP93 NUP98 NUPR1 OBSL1 OCLN ODC1 OFD1 OLFM2 OLFML2A OR6C4 ORMDL1 ORMDL3 OS9 OSBPL10 OSBPL2 OSBPL3 OSBPL8 OSBPL9 OSGEP OSGIN2 OTUB1 OTUD5 OVCA2 P3H2 P4HA1 P4HA2 P4HB PABPC4 PACS1 PAFAH1B1 PAK1 PAK2 PALLD PAN3 PANX1 PAQR7 PARK7 PARN PARP1 PARP14 PARP4 PARPBP PATZ1 PAWR PCBP1 PCBP2 PCCB PCDHGC5 PCID2 PCLO PCM1 PCNA PCYT1A PDAP1 PDCD10 PDCD4 PDCD6IP PDCL PDE1C PDE4DIP PDE7A PDGFRB PDIA3 PDIA4 PDS5B PDZRN3 PEG10 PELO PEX26 PEX3 PEX5 PEX6 PFDN1 PFDN5 PFKFB3 PFKFB4 PGAP1 PGAP3 PGK1 PGM1 PHF3 PHLDB1 PHLDB2 PHLPP2 PHPT1 PI4KA PICALM PIGG PIGS PIGT PIK3CA PIK3R4 PIKFYVE PJA1 PKN1 PKN2 PLA2G15 PLAA PLCB3 PLCD3 PLCG1 PLD2 PLEC PLIN3 PLK1 PLP2 PLRG1 PLS3 PLXDC1 PLXNB2 PML PMM2 PNN PNRC1 POC1B POFUT4 POGK POLA1 POLD3 POLE POLR1C POLR2A POLR2B POLR2G POLR2J POLR2L POLR3A POLR3C POMT1 PON2 PPAN PPFIBP1 PPIB PPID PPIG PPIL2 PPM1G PPP1R11 PPP1R7 PPP1R8 PPP2R1A PPP2R1B PPP2R5C PPP3CB PPP4C PRAF2 PRC1 PRDM10 PREP PRICKLE1 PRICKLE2 PRKAR1A PRKDC PRMT1 PRMT2IP PRMT7 PROS1 PROSER1 PRPF38B PRPF40A PRPF40B PRPF6 PRPF8 PRR5L PRR7 PRRC1 PRRC2B PRRC2C PRUNE2 PSAP PSEN1 PSENEN PSMA3 PSMA4 PSMB3 PSMB4 PSMB8 PSMB9 PSMC3 PSMC3IP PSMC5 PSMD1 PSMD13 PSMD2 PSMD3 PSMD4 PSMD5 PSMD8 PSME3 PSMG1 PTAR1 PTBP1 PTBP3 PTHLH PTMA PTPA PTPN11 PTPN12 PTPN14 PUM1 PUM3 PUS3 PXMP2 PYGL PYROXD1 QKI QRICH1 RAB10 RAB1A RAB5C RACK1 RAD23B RAD50 RAD51AP1 RAD51B RAD51C RAE1 RALB RALGAPB RALGPS2 RAMAC RANBP2 RANBP9 RANGAP1 RARS1 RASA1 RASA3 RASSF1 RASSF3 RB1CC1 RBBP4 RBBP6 RBBP7 RBFOX2 RBM14 RBM15B RBM18 RBM22 RBM25 RBM27 RBM34 RBM4 RBM4B RBM5 RBM6 RBM7 RBMX2 RC3H2 RCOR1 RCOR3 RDX REC8 RECK RECQL REEP3 RELA RELB REPS1 REXO2 RFC1 RFNG RFTN1 RFX2 RFX3 RGP1 RGS10 RGS3 RIC8A RIDA RIF1 RIGI RILPL1 RIOK3 RIPOR2 RLF RMC1 RNF138 RNF20 RNF213 RNH1 RNPS1 ROCK1 ROCK2 RPA1 RPA2 RPF1 RPL10 RPL10A RPL11 RPL13 RPL15 RPL19 RPL22L1 RPL23A RPL28 RPL31 RPL34 RPL35 RPL35A RPL36 RPL4 RPL5 RPL7L1 RPL8 RPLP1 RPN1 RPN2 RPP25L RPRD1A RPRD1B RPRD2 RPS10 RPS11 RPS13 RPS16 RPS17 RPS18 RPS20 RPS23 RPS27L RPS29 RPS3A RPS4X RPS8 RPSA RPTOR RRBP1 RRM1 RSL1D1 RSRC2 RTN4 RTRAF RUFY2 RUVBL2 S100A6 S100PBP SACS SAFB SAMD4B SAMD8 SAMM50 SAP30BP SARAF SASH1 SBDS SBF2 SBNO1 SCAF11 SCAND1 SCAP SCFD2 SCPEP1 SCRIB SCYL2 SDC1 SDC3 SDCBP SDE2 SDHAF2 SEC13 SEC14L1 SEC14L2 SEC16A SEC22A SEC22B SEC23A SEC23B SEC61A1 SEC62 SECISBP2L SEH1L SEL1L3 SELENON SELENOO SENP3 SENP7 SERINC5 SERPINA5 SERPINB6 SERPINB8 SERPINE1 SERPINE2 SESN3 SET SETBP1 SETD3 SETD4 SETDB2 SETX SEZ6L2 SF1 SF3A1 SF3A2 SF3A3 SF3B1 SF3B2 SF3B3 SFPQ SFXN1 SGK1 SGPP1 SGSM2 SGTA SH3BGRL3 SH3GL1 SH3GLB1 SHC1 SHKBP1 SHMT1 SHROOM3 SIK2 SIPA1L1 SIPA1L3 SKA2 SKA3 SKAP2 SLBP SLC12A2 SLC1A3 SLC26A2 SLC2A12 SLC30A5 SLC33A1 SLC35H1 SLC38A10 SLC39A3 SLC4A8 SLC9A8 SLTM SMARCA1 SMARCA4 SMARCA5 SMARCAD1 SMARCC1 SMARCE1 SMC1A SMC2 SMC3 SMC4 SMC5 SMC6 SMIM10 SMNDC1 SMOX SMPDL3A SMU1 SMYD4 SNAP23 SNAP29 SND1 SNF8 SNRNP200 SNRNP40 SNRNP70 SNRPA SNRPB2 SNRPC SNRPD3 SNU13 SNW1 SNX14 SNX18 SNX30 SNX33 SNX7 SOAT1 SOCS6 SON SOX11 SOX9 SP1 SP100 SP3 SPATS2L SPC25 SPCS3 SPDL1 SPECC1 SPECC1L SPG11 SPG21 SPICE1 SPIN1 SPIN3 SPRTN SPRYD3 SPTAN1 SPTBN1 SRA1 SREK1 SRF SRP14 SRP54 SRP72 SRPK1 SRPRB SRRT SRSF3 SS18 SS18L1 SSB SSR4 SSU72 STAG2 STAM2 STAT1 STAT3 STEAP3 STIM2 STK10 STK17A STK3 STK38 STN1 STON1 STRIP1 STRN3 STT3A STX8 STXBP1 STXBP3 STXBP5 STXBP6 SUCO SUGP2 SULF2 SUN1 SUN2 SUOX SUPT16H SUPT5H SUPT6H SUPT7L SURF6 SYAP1 SYF2 SYMPK SYNC SYNCRIP SYNE1 SYNE2 SYNJ1 SYNJ2BP SYNM SYTL2 TACC3 TAF1 TAF11 TAF15 TAF1B TAF2 TAF6L TAGLN TAGLN2 TALDO1 TANC1 TANC2 TANGO2 TAOK1 TAOK2 TAOK3 TAPBP TARS3 TASOR TASOR2 TBC1D1 TBC1D2 TBC1D31 TBC1D32 TBC1D8 TBC1D9 TBCC TBCE TBCEL TBK1 TBL3 TBX15 TCAF1 TCF20 TCF25 TCF3 TCOF1 TCP1 TCP11L2 TCTN3 TEAD4 TECTA TENM2 TENM3 TEP1 TFEB TGDS TGFBI TGIF1 TGM2 THBS1 THOC6 TIMM17A TIMM50 TJP1 TJP2 TKT TLE4 TLE5 TLK2 TLN1 TMCO4 TMED10 TMED3 TMED4 TMED9 TMEM106B TMEM135 TMEM147 TMEM160 TMEM209 TMEM214 TMEM232 TMEM43 TMEM60 TMEM67 TMLHE TMOD3 TMPO TMTC3 TMUB2 TMX2 TNC TNFRSF19 TNFSF10 TNKS2 TNPO1 TNPO3 TNRC18 TNRC6A TNS3 TOMM7 TOP1 TOP2A TOR1A TOR1AIP1 TOX2 TOX4 TP53 TP53RK TPGS2 TPM1 TPM4 TPP1 TPR TPRKB TPX2 TRAF2 TRAF4 TRAPPC10 TRAPPC3 TRAPPC4 TRAPPC6B TRIM16 TRIM23 TRIM24 TRIM25 TRIM28 TRIM33 TRIM34 TRIM37 TRIM4 TRIM5 TRIO TRIP11 TRIP12 TRMT6 TRPC4AP TRPS1 TRRAP TSC2 TSEN54 TSHZ3 TSPYL1 TSR3 TTC13 TTC14 TTC17 TTC19 TTC28 TTC3 TTC7A TTI1 TTK TTLL7 TUBB TUBGCP2 TXLNA TXLNG TXNIP TXNRD1 TYK2 U2AF2 U2SURP UAP1 UAP1L1 UBA1 UBA2 UBA52 UBA6 UBAP2L UBE2B UBE2J2 UBE2O UBE2S UBE4A UBL3 UBL4A UBL7 UBQLN1 UBR4 UBTF UBXN11 UCHL5 UEVLD UGGT2 UGP2 UMAD1 UPF1 UPP1 UQCR10 URB1 URB2 USP10 USP11 USP13 USP19 USP2 USP22 USP25 USP32 USP34 USP38 USP47 USP48 USP7 USP8 UTP11 UTP14A UTP15 UTP20 UTP3 UTP4 UTP6 UTRN UXT VANGL2 VCAN VCL VCP VEZT VIM VIRMA VMP1 VPS11 VPS13B VPS13C VPS16 VPS18 VPS36 VPS41 VPS51 VPS52 VPS53 VPS54 WAC WASHC4 WASL WDR11 WDR19 WDR26 WDR27 WDR36 WDR43 WDR46 WDR47 WDR5B WDR6 WDR70 WDR75 WDR81 WIPF2 WLS WTAP XIAP XPO1 XPO5 XPOT XRCC1 XRCC5 XRCC6 XXYLT1 YAP1 YIPF5 YJU2 YKT6 YPEL5 YTHDC1 YTHDF2 YY1AP1 ZBED1 ZBTB17 ZBTB38 ZBTB43 ZBTB9 ZC3H13 ZC3H14 ZC3H18 ZCCHC17 ZCCHC3 ZDHHC24 ZEB2 ZFAT ZFP14 ZFP82 ZFYVE16 ZMIZ2 ZMYM2 ZMYM3 ZMYND11 ZNF106 ZNF146 ZNF177 ZNF23 ZNF292 ZNF385D ZNF445 ZNF451 ZNF462 ZNF486 ZNF540 ZNF567 ZNF573 ZNF574 ZNF622 ZNF644 ZNF669 ZNF717 ZNF74 ZNF777 ZNF8 ZNFX1 ZNHIT6 ZPR1 ZSWIM4 ZWILCH ZWINT ZXDC
Column: mmc7.xlsx-HLA-I_HROG02-Gene_names
Caption: Supplementary Table 7

Genes (2319): A4GNT AAAS AAK1 AAMP AAR2 AARS1 AASDHPPT AASS ABCA13 ABCA7 ABCA8 ABCB1 ABCB5 ABCB6 ABCC1 ABCC10 ABCC4 ABCC6 ABCD1 ABCD3 ABCE1 ABCG2 ABI3BP ABL2 ABR ACAD11 ACAD9 ACAT1 ACIN1 ACLY ACMSD ACO1 ACO2 ACOX1 ACOXL ACP1 ACSL4 ACSM5 ACTG1 ACTL7A ACTN1 ACTN2 ACTN3 ACTN4 ACTR1A ACTR2 ACVR1 ADA2 ADAM10 ADAM12 ADAM15 ADAM17 ADAM23 ADAM7 ADAM9 ADAMTS1 ADAMTS15 ADAMTS7 ADARB2 ADCY6 ADCY7 ADCY8 ADD1 ADGRA3 ADGRG1 ADGRG6 ADGRL2 ADGRV1 ADH5 ADIPOR1 ADM ADPGK ADPRS ADRM1 ADSL AGRN AHCYL1 AHNAK AHNAK2 AIFM1 AIMP2 AIP AJUBA AKAP1 AKAP11 AKAP13 AKAP6 AKAP9 AKNA AKR1B1 AKR1E2 ALCAM ALDH18A1 ALDH1A1 ALDH3B1 ALDH7A1 ALDH9A1 ALDOA ALDOC ALLC AMER2 AMIGO2 ANAPC5 ANGEL1 ANKIB1 ANKRD11 ANKRD13A ANKRD29 ANKRD31 ANKRD33B ANPEP ANTXR1 ANTXR2 ANXA1 ANXA5 ANXA6 AOC1 AP1B1 AP1G2 AP1M1 AP2B1 AP2S1 AP3D1 APAF1 APBA3 APBB2 APC APEH APH1B APIP APLP1 APLP2 APOB APOD APOL3 APP APPL2 ARCN1 ARFGEF2 ARFIP1 ARHGAP1 ARHGAP17 ARHGAP20 ARHGAP21 ARHGAP23 ARHGAP26 ARHGAP27 ARHGAP35 ARHGAP8 ARHGDIA ARHGEF1 ARIH1 ARIH2 ARL1 ARL13B ARL6IP1 ARL8B ARMC3 ARNT ARPC1A ARPC1B ARRDC3 ARVCF ASCC3 ASL ASNS ASPH ASPM ATAD1 ATF4 ATF6 ATG101 ATG12 ATG3 ATG5 ATIC ATL1 ATN1 ATOX1 ATP10D ATP11B ATP11C ATP13A2 ATP13A3 ATP1A1 ATP1B3 ATP2A2 ATP2B1 ATP2B4 ATP5F1A ATP5F1B ATP5IF1 ATP5MC2 ATP6AP1 ATP6AP2 ATP6V0A2 ATP6V0D1 ATP6V0D2 ATP6V1A ATP6V1D ATP6V1E1 ATP6V1H ATP7A ATP7B ATP8B1 ATP8B2 ATP8B3 ATPAF1 ATRN AXL AZI2 B2M B4GALT1 B4GALT2 B4GALT3 B4GALT4 B4GALT5 B4GALT7 BABAM2 BACE1 BACE2 BAG2 BAG3 BAG5 BANF1 BCAM BCAP29 BCAP31 BCAS3 BCAT1 BCKDK BCR BDH1 BDNF BEND7 BGN BID BIRC6 BLMH BLTP1 BMERB1 BMP10 BMP2K BMPR1A BMPR2 BMS1 BNIP3 BOLA2 BPIFB2 BPIFB3 BPTF BRIX1 BSG BSN BSND BST2 BTBD6 BUB3 BZW1 BZW2 C11orf16 C14orf119 C16orf86 C17orf75 C19orf25 C19orf53 C1orf198 C5orf15 C6orf89 C8orf34 CA12 CA5B CA9 CACNA1S CACNA2D1 CACNA2D3 CACYBP CAD CADM3 CALCOCO1 CALCOCO2 CALD1 CALHM5 CALR CALU CAND1 CANX CAP1 CAP2 CAPG CAPN1 CAPN2 CAPN7 CAPNS1 CAPRIN1 CAPZA1 CAPZA2 CARD6 CARD9 CARM1 CARNMT1 CARS1 CASP6 CAT CAV1 CAVIN1 CAVIN3 CBARP CBS CBX4 CC2D1A CC2D2A CCDC110 CCDC124 CCDC126 CCDC134 CCDC181 CCDC30 CCDC33 CCDC6 CCDC80 CCDC88C CCDC93 CCN1 CCN2 CCNF CCPG1 CCR9 CCT2 CCT3 CCT4 CCT5 CCT7 CCT8 CD109 CD1D CD2AP CD302 CD44 CD55 CD58 CD68 CD74 CD9 CDC14B CDC20 CDC25C CDC37 CDC42BPB CDC42SE1 CDC50A CDH11 CDH12 CDH13 CDH15 CDH2 CDH24 CDH3 CDH6 CDK1 CDK14 CDK6 CDKAL1 CDON CEBPD CELSR1 CELSR2 CELSR3 CENPB CENPF CEP131 CEP152 CEP290 CEP350 CEP43 CEP72 CEP76 CEP89 CERK CES4A CFAP44 CFAP54 CFAP70 CFL1 CHD5 CHD9 CHFR CHGB CHI3L1 CHIA CHMP1A CHMP4A CHMP5 CHPF2 CHRNA1 CHST15 CHST7 CHTF8 CHUK CIAO1 CIITA CINP CIZ1 CKAP5 CLCN3 CLDND1 CLIC1 CLIC4 CLINT1 CLIP1 CLPTM1 CLPX CLSTN1 CLSTN3 CLTA CLTC CLU CLUH CMIP CMYA5 CNDP2 CNN3 CNNM2 CNNM4 CNOT12 CNP CNTNAP1 COG1 COG8 COL11A1 COL12A1 COL1A1 COL1A2 COL2A1 COL3A1 COL4A2 COL5A1 COL5A2 COL6A1 COL6A2 COL6A3 COL7A1 COLGALT1 COMMD9 COMT COPA COPB1 COPB2 COPE COPG1 COPG2 COPS2 COPS4 COPS6 CORO1B CORO7 COX4I1 COX7A2 COX7C CPA4 CPB1 CPD CPE CPED1 CPLANE1 CPM CPNE3 CPNE8 CPOX CPT1A CPXCR1 CREG1 CRIM1 CRIP2 CRISPLD1 CRISPLD2 CRK CROT CSK CSNK1A1 CSNK1A1L CSNK1D CSNK2A2 CSNK2B CTBP1 CTC1 CTDNEP1 CTDSP1 CTDSP2 CTDSPL CTNNA1 CTNNB1 CTNND1 CTPS1 CTPS2 CTSA CTSB CTSC CTSD CTSF CTSL CTSO CTSS CTSV CTTN CTTNBP2 CUL1 CUL4B CUX1 CXADR CYB5R3 CYBRD1 CYFIP1 CYLD CYP2C9 CYP2D6 CYRIB DAAM1 DAG1 DAP DARS1 DAZAP1 DBN1 DBNL DCBLD1 DCHS1 DCPH1 DCSTAMP DCT DCTN1 DCTN3 DDA1 DDAH1 DDOST DDR1 DDR2 DDX1 DDX42 DDX47 DDX5 DDX52 DDX6 DENND2B DGCR2 DHPS DHRS7 DHX29 DHX32 DHX9 DICER1 DKK1 DKK3 DLG5 DLST DLX4 DMAP1 DMWD DMXL2 DNAAF9 DNAH12 DNAH14 DNAH9 DNAJA1 DNAJA2 DNAJB11 DNAJB14 DNAJB4 DNAJB6 DNAJB9 DNAJC1 DNAJC13 DNAJC28 DNAJC5 DNAJC6 DNAJC7 DNAJC8 DNAJC9 DNASE1L1 DNASE2 DNER DNHD1 DNM1L DNTTIP1 DOCK6 DOCK7 DOCK9 DPH1 DPYSL2 DPYSL3 DSE DSEL DST DTNBP1 DTX3L DUSP3 DYNC1H1 DYNC1I2 DYNC2H1 DYNLL1 DYNLL2 DYSF ECE1 ECM1 EDF1 EDIL3 EDRF1 EEA1 EEF1G EEF2 EFCAB14 EFCAB5 EFEMP1 EFEMP2 EFNB2 EFR3A EFTUD2 EGFR EGLN1 EHBP1 EHD1 EHD2 EHD4 EIF2B1 EIF2B3 EIF2S1 EIF2S2 EIF3A EIF3B EIF3D EIF3I EIF3K EIF3L EIF3M EIF4A1 EIF4A2 EIF4A3 EIF4B EIF4G2 EIF5 EIF5B ELAVL3 ELOB ELOVL5 EMC10 EMC7 EMILIN1 EMSY ENAH ENG ENO1 ENO2 ENO3 ENY2 EPB41L2 EPB41L5 EPG5 EPHA2 EPHA3 EPHA4 EPHA5 EPHB2 EPHB4 EPHX1 EPOR EPRS1 EPS15L1 EPS8 EPS8L2 ERAP1 ERAP2 ERBB2 ERBB3 ERBB4 ERBIN ERC1 ERGIC1 ERLIN1 ERLIN2 ERP29 ERP44 ERRFI1 ESD ESPN ESYT1 ETF1 ETFB EVPL EXOC6B EXOC7 EXOSC5 EXT2 EYS EZR F11R F2RL1 F3 FAH FAIM2 FAM156A FAM171A2 FAM171B FAM20C FAM3C FAP FARSA FASLG FASN FASTKD5 FAT1 FAT2 FAT4 FAU FBLN7 FBXL4 FBXO22 FGD2 FGFBP1 FGFR1 FGFRL1 FHAD1 FHIP2A FHOD1 FIBCD1 FICD FILIP1 FKBP15 FKBP4 FKBP5 FLII FLNA FLNB FLNC FLOT1 FLOT2 FLRT2 FMOD FN1 FNBP1 FREM3 FRRS1 FRS2 FSD1L FSTL1 FTH1 FTL FUCA1 FUCA2 FURIN FUS FUT8 FXN FXYD5 FYCO1 FYN FZD1 FZD6 G6PD GAA GABARAP GABARAPL2 GABRQ GABRR2 GABRR3 GALE GALNS GALNT1 GALNT13 GALNT15 GALNT16 GALNT5 GALNT7 GALNTL5 GALNTL6 GANAB GAPDH GAR1 GART GAS6 GATM GBA1 GBE1 GBF1 GBP1 GCC2 GCLM GCN1 GDAP2 GDI1 GDI2 GET3 GFPT1 GGA3 GGT7 GINM1 GIPC1 GIT2 GJA1 GJC1 GK5 GLDN GLG1 GLI1 GLMP GLO1 GLRX GLS GLT8D1 GLUD1 GM2A GMDS GMFB GMFG GMPPA GNAI1 GNAI2 GNAI3 GNAS GNB1 GNB2 GNG11 GNL1 GNL3L GNPTG GOLGA2 GOLGA3 GOLGA5 GOLGB1 GOLIM4 GOLM1 GOLM2 GORASP2 GOT1 GPHN GPI GPNMB GPR107 GPR22 GPR39 GPRC5A GPS1 GRIK5 GRK2 GRM5 GRN GRPEL1 GSDME GSN GSPT1 GSS GSTK1 GSTO1 GSTP1 GTF2H4 GTF2I GTPBP1 GTSE1 GUF1 GXYLT1 GYG1 GZF1 H1-2 H1-4 H1-5 H2BC14 H2BC21 H4C1 H6PD HADHA HAO1 HAUS6 HBA1 HDAC1 HDAC6 HDHD2 HDLBP HEBP1 HECTD1 HEG1 HERC1 HERC4 HEXA HEXB HEYL HGS HIF1AN HINT1 HIP1 HIPK3 HK1 HLA-A HLA-B HLA-C HLA-DMA HLA-DMB HLA-DOA HLA-DOB HLA-DPA1 HLA-DPB1 HLA-DQA1 HLA-DQA2 HLA-DQB1 HLA-DQB2 HLA-DRA HLA-DRB3 HLA-DRB4 HLA-DRB5 HLA-E HLTF HM13 HMGCL HMGCLL1 HMGN2 HMGXB3 HNRNPF HNRNPH1 HNRNPH3 HNRNPR HNRNPU HOOK3 HPCAL1 HPRT1 HPS3 HPS4 HRH1 HS2ST1 HSD17B10 HSD17B4 HSDL1 HSF5 HSP90AA1 HSP90AB1 HSP90B1 HSPA13 HSPA4 HSPA4L HSPA5 HSPA8 HSPB1 HSPD1 HSPG2 HSPH1 HTRA1 HTRA2 HUWE1 HYAL2 HYOU1 IARS1 ICAM1 ICAM4 IDE IDH1 IDH2 IFI16 IFI30 IFI35 IFIT3 IGBP1 IGF2R IGFBP5 IGFBP7 IGSF3 IGSF8 IL10RB IL12A IL13RA1 IL17RA IL18 IL1RN IL4R IL6ST IL7R IMMT IMP3 IMPA1 IMPA2 IMPDH1 IMPDH2 INAFM2 INAVA INF2 INPP5B INPPL1 INVS IPO13 IPO4 IPO5 IPO7 IPO8 IPO9 IQGAP1 IQGAP2 IQSEC2 IRGQ IST1 ITCH ITFG1 ITGA1 ITGA11 ITGA2 ITGA3 ITGA5 ITGA6 ITGA7 ITGAD ITGAL ITGAV ITGB1 ITGB3BP ITGB4 ITIH4 ITM2B ITM2C ITPA ITPR2 ITPR3 ITPRIPL2 IVNS1ABP JADE3 JAK1 JAM2 JAM3 JMJD1C JUP KARS1 KAT2B KAT7 KBTBD2 KCNA10 KCNAB2 KCNH8 KCNMA1 KCTD13 KCTD3 KDM5B KDM7A KDSR KIAA0319L KIAA1217 KIAA1549 KIAA1549L KIAA2013 KIDINS220 KIF14 KIF15 KIF21A KIF2A KIF2C KIF3B KIF5B KIRREL1 KLF8 KLHL12 KLK1 KPNB1 KRAS KRIT1 KSR2 KTN1 L1CAM LAMA4 LAMA5 LAMB1 LAMB2 LAMC1 LAMP1 LAMP2 LAMTOR1 LAMTOR3 LAMTOR4 LANCL1 LAP3 LAPTM4A LARP1 LASP1 LAYN LBH LCAT LDHA LDHB LDLR LDLRAP1 LEMD3 LENG1 LEPROT LETM1 LGALS3 LGALS3BP LGMN LIMCH1 LIPA LIPC LMAN1 LMAN2 LMBRD1 LMNA LNPEP LNX2 LOX LOXL2 LPO LPP LRCH1 LRCH3 LRIG1 LRIG2 LRP1 LRP10 LRP12 LRP4 LRP5 LRP6 LRP8 LRPAP1 LRPPRC LRRC17 LRRC27 LRRC41 LRRC42 LRRC49 LRRC57 LRRC59 LRRC66 LRRC8C LRRC8E LRRFIP1 LRRN2 LRRN3 LRTM1 LSG1 LSS LTBP1 LTBR LTF LY6E LY75 LYPLA1 LZIC M6PR MACF1 MAEA MAGEB2 MAGED2 MALT1 MAN1B1 MAN2A1 MAN2A2 MAN2B1 MAN2B2 MANF MANSC1 MAP1B MAP1LC3A MAP2 MAP2K4 MAP3K12 MAP3K9 MAP4K4 MAP7D1 MAPK1 MAPKAPK5 MARCKS MARCKSL1 MARK2 MARVELD1 MAT2B MATR3 MCAM MCL1 MCM3 MCOLN3 MCTP2 MDH1 MDH2 MED12 MED4 MEIOC MEMO1 MEP1B MET METAP1 METRNL MFAP4 MFGE8 MFN2 MFSD1 MGAT4B MGAT5 MIA2 MIA3 MIB1 MICALL1 MICB MIER2 MIF MINPP1 MLF2 MME MMP14 MMP16 MMP2 MMS19 MMS22L MMUT MOB1A MOB1B MON1A MON2 MOSPD1 MOSPD2 MPDZ MPEG1 MPI MPP1 MPRIP MPZL3 MRAS MRC2 MROH2B MRPL48 MRPS31 MRPS5 MRPS9 MSANTD4 MSN MT-ND5 MTCH1 MTCL1 MTF2 MTMR12 MTMR14 MTMR4 MTO1 MTOR MTREX MTX1 MUC12 MUC19 MUC5AC MVB12A MVD MVP MYADM MYBPC1 MYDGF MYG1 MYH10 MYH9 MYL4 MYL6 MYLK MYO10 MYO5C MYO9B MYOF MYORG MYRFL MYZAP N4BP2 NAA35 NAA38 NACA NANS NAPG NAPSA NARS1 NASP NBEAL1 NBL1 NBR1 NCAPD2 NCKAP1 NCOA2 NCOA4 NCOA7 NCSTN NDFIP1 NDFIP2 NDUFA1 NDUFA10 NDUFA2 NDUFA6 NDUFAF1 NDUFC2 NDUFS5 NDUFV1 NEBL NECTIN1 NECTIN2 NECTIN3 NEDD4 NEDD4L NEGR1 NEK7 NEK9 NEO1 NETO1 NETO2 NEU1 NEUROD2 NFAT5 NFATC4 NFKB1 NFX1 NHERF1 NHERF2 NHLRC2 NHS NIBAN1 NIBAN2 NID1 NID2 NIN NINJ1 NISCH NLGN2 NLGN3 NLN NMD3 NME1 NME5 NME8 NNMT NOB1 NOD2 NOL7 NOPCHAP1 NOSIP NOTCH1 NOTCH2 NOTCH3 NOVA1 NPAT NPC1 NPC2 NPLOC4 NPM1 NQO1 NR3C1 NR4A3 NRDC NRG1 NRIP1 NRP1 NRP2 NSF NSFL1C NSMAF NT5E NUCB1 NUCB2 NUCLEOLIN NUDC NUMB NUMBL NUP155 NUP205 NUPR1 NUTF2 NXPE3 OAF OCLN ODF2 ODR4 OFD1 OIT3 OPA1 OPRM1 OPTN OR12D3 OR6X1 OR7E24 ORAI2 ORMDL3 OSBP OSBPL11 OSMR OST4 OTOGL OTUB1 OTUD7B OXCT1 OXSR1 P3H2 P3H3 P4HA1 P4HB PA2G4 PABPC1 PABPC4 PACS1 PACSIN2 PADI4 PAEP PAF1 PAICS PALLD PALM PAM PAPSS2 PAQR6 PARK7 PARP12 PARP4 PATJ PBK PCBP1 PCBP2 PCDH15 PCDH18 PCDH7 PCDHB13 PCDHB15 PCDHB8 PCDHGA1 PCDHGA11 PCDHGC3 PCDHGC5 PCM1 PCNA PCNX1 PCNX2 PCNX3 PCYT2 PDAP1 PDCD5 PDCD6IP PDE12 PDE1C PDE4B PDE5A PDE8A PDGFD PDGFRA PDGFRB PDGFRL PDHB PDIA3 PDIA4 PDIA5 PDIA6 PDLIM1 PDLIM7 PDS5B PDXK PDZD2 PEA15 PEBP1 PFDN1 PFDN5 PFKM PFN1 PFN2 PGAM1 PGK1 PGM2 PGM2L1 PGM3 PHACTR2 PHB1 PHB2 PHF21A PHKA1 PHLDB1 PI4K2A PIAS1 PIGN PIGT PIK3C2A PIK3IP1 PIK3R1 PIK3R2 PIK3R4 PIP4P1 PIP4P2 PITHD1 PITPNB PJA1 PJA2 PKD1L1 PKM PKP4 PLA2G4E PLAT PLAU PLCD3 PLCG1 PLD1 PLD3 PLEC PLEK2 PLEKHA1 PLEKHA2 PLEKHB2 PLEKHD1 PLEKHG6 PLEKHH2 PLEKHO2 PLEKHS1 PLIN3 PLK1 PLOD1 PLOD2 PLRG1 PLS3 PLSCR1 PLSCR3 PLXDC2 PLXNA1 PLXNB2 PLXND1 PMFBP1 PMVK PNP PNPLA8 POGK POGLUT2 POGLUT3 POLA1 POLA2 POLR2A POLR2H POMGNT2 PON2 PPA1 PPFIA1 PPIA PPIB PPIC PPIH PPIL2 PPM1A PPP1CB PPP1R13L PPP1R7 PPP1R9B PPP2CA PPP2R1A PPP4C PPP4R1 PPP5C PPT1 PRC1 PRDM15 PRDX1 PRDX3 PRDX4 PRDX5 PREP PRH1 PRKAA1 PRKAR1A PRKCSH PRKDC PRLR PRMT2 PRMT5 PRNP PROS1 PRPF19 PRPF40A PRPF8 PRPSAP2 PRR23A PRRC2A PRRC2C PRRT4 PRSS23 PRSS37 PRX PRXL2A PSAP PSEN1 PSMA1 PSMA2 PSMA3 PSMA4 PSMA5 PSMA6 PSMA7 PSMB10 PSMB2 PSMB3 PSMB4 PSMC1 PSMC2 PSMC4 PSMC5 PSMC6 PSMD1 PSMD10 PSMD11 PSMD14 PSMD2 PSMD3 PSMD4 PSMD7 PSMD8 PSME1 PSME2 PTGES3 PTGFRN PTGR1 PTGS2 PTHLH PTK7 PTMA PTPN1 PTPN23 PTPRA PTPRC PTPRD PTPRF PTPRG PTPRJ PTPRK PTPRM PTPRQ PTPRS PTTG1IP PUF60 PUM1 PVR PXDN PXN QKI QSER1 QSOX1 R3HCC1 R3HDM1 RAB10 RAB18 RAB1A RAB21 RAB24 RAB35 RAB3B RAB3GAP1 RAB3GAP2 RAB43 RAB5C RAB7A RAB8A RAB8B RAB9A RACGAP1 RACK1 RAD21 RAD23B RAD50 RAN RANBP1 RANBP2 RANGAP1 RAP1B RAP1GDS1 RAP2C RARS1 RASA1 RASGRF1 RASSF7 RB1CC1 RBL2 RBM25 RBM44 RBMS3 RCC1L RCN1 RCN2 RECK RECQL REEP3 REEP5 REL RELA RELT REST RETREG1 RETREG2 RETREG3 REV1 REXO2 RFX6 RHBDF2 RHEB RHOB RHOBTB1 RHOBTB3 RIC1 RIMBP2 RIPK1 RLIG1 RNF11 RNF13 RNF135 RNF14 RNF149 RNF150 RNF19B RNF213 RO60 ROBO1 ROBO2 ROBO4 ROCK2 RPGR RPL10A RPL13 RPL14 RPL15 RPL17 RPL18 RPL19 RPL21 RPL22L1 RPL23A RPL24 RPL27A RPL28 RPL3 RPL30 RPL31 RPL32 RPL34 RPL35 RPL35A RPL36 RPL37A RPL38 RPL39 RPL4 RPL41 RPL5 RPL6 RPL7A RPL8 RPL9 RPN1 RPN2 RPS10 RPS11 RPS12 RPS13 RPS15 RPS15A RPS18 RPS19BP1 RPS2 RPS20 RPS23 RPS24 RPS25 RPS29 RPS5 RPS6 RPS9 RPTOR RRAGC RRAS RRM1 RTN1 RTN3 RTN4 RTRAF RUFY1 RUVBL1 RUVBL2 RWDD2A RYR1 S100A10 SAMD9L SAR1A SAR1B SARAF SARNP SART3 SASS6 SAXO5 SBDS SCAMP1 SCAMP2 SCAMP3 SCAND1 SCARB1 SCARB2 SCD SCFD1 SCLT1 SCML2 SCN1B SCN9A SCP2 SCPEP1 SCRIB SCRN3 SCYL1 SDC4 SDCBP SDCBP2 SDF4 SDHB SEC14L1 SEC14L2 SEC23A SEC23B SEC24D SEC31A SEH1L SEMA3A SEMA3C SEMA3D SEMA3E SEMA4B SEMA4C SEMA4D SEMA6A SEMA7A SEPSECS SERBP1 SERF2 SERINC1 SERINC3 SERPINB1 SERPINB6 SERPINE1 SERPINE2 SERPINH1 SERPINI2 SETD1B SETMAR SF3B3 SF3B5 SFMBT1 SGCE SGO2 SGTA SH2B3 SH2D4A SH3BGRL3 SH3BP1 SH3GL1 SH3KBP1 SHANK2 SHB SHC1 SHCBP1 SHPK SHROOM3 SIAE SIL1 SIPA1 SKIC2 SKIC8 SKP1 SLC10A3 SLC12A2 SLC12A4 SLC12A6 SLC12A9 SLC16A1 SLC16A2 SLC16A7 SLC17A8 SLC19A1 SLC1A5 SLC22A24 SLC25A46 SLC26A2 SLC27A1 SLC29A1 SLC29A4 SLC2A1 SLC35B2 SLC35C1 SLC35F1 SLC35G3 SLC38A2 SLC38A3 SLC38A4 SLC38A9 SLC39A1 SLC39A14 SLC39A7 SLC3A2 SLC4A2 SLC4A4 SLC52A2 SLC5A6 SLC6A3 SLC6A6 SLC7A11 SLC8A1 SLC9A1 SLIT2 SLITRK5 SLK SMAD7 SMAGP SMC2 SMC4 SMG7 SMIM11 SMOC1 SMPD1 SMPDL3A SMTN SMU1 SMURF2 SNAP29 SNAPC1 SND1 SNRNP200 SNRNP40 SNRNP70 SNW1 SNX12 SNX13 SNX17 SNX18 SNX2 SNX27 SNX3 SNX33 SNX6 SOD1 SORBS3 SORL1 SORT1 SOS1 SP8 SPAG1 SPAG4 SPAG9 SPARC SPATA2L SPATA31G1 SPATC1L SPC24 SPCS3 SPECC1 SPEN SPG11 SPIRE1 SPP1 SPRED1 SPTAN1 SPTB SPTBN1 SPTBN5 SQSTM1 SRGAP1 SRI SRP14 SRP54 SRP68 SRP72 SRPK1 SRPK2 SSC4D SSR4 ST18 ST6GAL2 STAM STAM2 STARD3NL STAU1 STEAP2 STEAP3 STIMATE STIP1 STK11IP STK17A STK38 STK38L STMN1 STOM STON1 STRBP STRN STT3A STUB1 STX16 STX17 STX6 STX7 STXBP3 SUCLG2 SUGT1 SUN2 SUPT16H SUPT4H1 SVIP SYAP1 SYMPK SYNCRIP SYNE1 SYNJ2 SYT11 SYTL2 SYTL4 SZRD1 SZT2 TAB3 TAF7 TAGLN TAMM41 TANC1 TAOK1 TAPBPL TARS1 TAX1BP1 TAX1BP3 TBC1D10B TBC1D2 TBC1D23 TBC1D25 TBC1D9B TBCA TCAF1 TCIRG1 TCP1 TCP11L1 TCTN2 TEKT3 TEKT5 TENM1 TENM2 TENM3 TENT5C TEP1 TESMIN TEX264 TFAM TFEB TFG TFPI TFRC TG TGFB2 TGFBI TGFBR2 TGFBR3 TGOLN2 THBS1 THOC1 THOC2 THOP1 THY1 TIMM50 TIMP1 TIMP2 TIMP3 TIPRL TJP2 TKFC TKT TLN1 TLN2 TLR4 TM9SF2 TM9SF4 TMBIM6 TMCO4 TMED10 TMED2 TMED7 TMEM106C TMEM123 TMEM131 TMEM132A TMEM14C TMEM161A TMEM161B TMEM182 TMEM200A TMEM231 TMEM245 TMEM47 TMEM59 TMEM62 TMEM87A TMEM87B TMEM92 TMEM98 TMF1 TMOD3 TMPO TMSB10 TMSB4X TMX2 TMX3 TNC TNFRSF10B TNFRSF21 TNIP1 TNKS2 TNPO1 TNS3 TOGARAM2 TOLLIP TOM1 TOM1L2 TOMM40 TOR1A TPD52L2 TPH1 TPI1 TPM4 TPP1 TPP2 TPRA1 TPRG1L TPT1 TRAF2 TRAF3 TRAPPC3 TRAPPC5 TRAPPC8 TRDN TRIM13 TRIM24 TRIM26 TRIM34 TRIM4 TRIOBP TRIP10 TRIP11 TRIP12 TRIP6 TRPC4AP TRPM4 TSC2 TSKU TSN TSNAX TSPAN10 TSPAN11 TSPAN13 TSPAN31 TTC1 TTC16 TTC6 TTLL11 TTLL12 TTLL9 TTN TTR TTYH3 TUBB TUBB2B TUBB6 TUFM TULP3 TUT7 TWF1 TWF2 TXLNA TXN TXNDC15 TXNDC5 TXNIP TXNRD1 TYMS UACA UAP1 UBA1 UBA52 UBA6 UBAP1 UBAP2 UBE2D2 UBE2D3 UBE2I UBE2K UBE2L3 UBE2O UBE2T UBE4B UBL3 UBN1 UBQLN1 UBQLN2 UBR2 UBTD1 UBTF UBXN4 UBXN6 UCHL1 UCHL3 UCKL1 UGCG UGDH UGP2 UNC13B UNC13D UNC45A UNC93B1 UPF1 UPRT UQCR10 UQCRC1 UQCRC2 URB1 URB2 USB1 USO1 USP14 USP15 USP19 USP22 USP25 USP28 USP29 USP5 USP53 USP6NL USP7 USP8 UTRN VAC14 VAMP5 VAMP8 VAPA VARS1 VASN VAT1 VBP1 VCAM1 VCL VCP VCPIP1 VDAC1 VDAC2 VEZT VGF VIM VIPAS39 VMA21 VMP1 VPS13B VPS13C VPS18 VPS26A VPS26C VPS33A VPS35 VPS37A VPS4A VRK3 VTI1B WAPL WBP1 WBP1L WDR1 WDR36 WDR41 WDR45 WDR77 WDR87 WDR90 WDR91 WDTC1 WFIKKN2 WNK1 WNT5A WRAP73 WWC2 WWC3 WWP1 WWP2 XIAP XKR8 XPNPEP1 XPO7 XYLT2 YAP1 YARS1 YBX1 YES1 YIF1A YIPF2 YIPF3 YME1L1 YTHDF2 YWHAB YWHAE YWHAQ YWHAZ ZAP70 ZBBX ZBED1 ZBED4 ZBED8L ZBTB34 ZBTB35 ZBTB7C ZC3H15 ZC3H7A ZC3HAV1 ZDHHC17 ZDHHC20 ZDHHC5 ZDHHC8 ZFAT ZFP36L1 ZFP82 ZFPM2 ZFR ZFYVE1 ZFYVE9 ZHX1 ZNF181 ZNF207 ZNF407 ZNF439 ZNF503 ZNF580 ZNF598 ZNF718 ZNF746
Column: mmc7.xlsx-HLA-II_RA_CIITA-Gene_names
Caption: Supplementary Table 7

Paper: PMC8724627 (part 3 of 5)
